Source: Rummagene, which extracts columns of genes from supplementary tables. Genes are given as human symbols even where the study used another organism, and not in the table's order.

Genes (8): AGL FXN GAA GLA IDS IDUA LAMP2 PRKAG2
Column: main.nxml-Table_3-Gene

Paper: PMC12223536
